Source: Rummagene, which extracts columns of genes from supplementary tables. Genes are given as human symbols even where the study used another organism, and not in the table's order.

Genes (6): C2, C3, C4A, C5, C6, C7
Column: wjps-10-043.nxml--Unnamed_0
Caption: time of 9.8 days. Multiple surgeries for optimization of wound bed were shown in **Table 4**  Management at our hospitalC1C2C3C4C5C6C7

Paper: PMC8016375
